Paper: PMC3592877
Source: Rummagene, which extracts columns of genes from supplementary tables. Genes are given as human symbols even where the study used another organism, and not in the table's order.

Column: pone.0056753.s010.xlsx-validation_screen_146_genes-Unnamed_7
Caption: median life span of adult males cultured at 29°C on standard medium (see also **Table S1**)  Annotations of 146 validated genes. (XLSX)  Click here for additional data file
Genes (124): ABCD3, ACO2, ADCY1, ADSS2, ALDOA, ANKRD17, AP1S2, ARID1B, ATP5PD, BNIP1, C19orf12, CDC40, CDK12, CHD7, CHRAC1, COPB1, COPB2, COPG1, COPS3, CPSF2, CPSF6, CSDE1, CSNK1A1, CTDSP1, CWC15, DDX23, EFTUD2, EIF3A, EIF4E, EP300, FAXC, FLT4, GABPA, GPR84, GRB2, HDAC3, HSPA4, HSPA8, IDH3B, KPNB1, KRAS, LAMP1, LRP1, MAN2B1, MAP2K1, ME1, MED22, MTSS2, MUC16, NAGK, NDUFA13, NF1, PABPC4, PI4KA, PLPP2, POLR2A, POLR2B, POLR2C, PPP2R1A, PPP4R3A, PRPSAP2, PSMC1, PSMC2, PSMC3, PSMC6, PSMD1, PSMD11, PSMD12, PSMD13, PSMD3, PSMD4, PSMD7, PSMD8, PTPN11, PUM3, RACK1, RBL1, RBM26, RPH3A, RPL10A, RPL13A, RPL18, RPL19, RPL21, RPL22, RPL23A, RPL24, RPL27A, RPL31, RPL32, RPL35A, RPL36, RPL5, RPL6, RPL7, RPL7A, RPS13, RPS15, RPS15A, RPS3A, RRM1, SEC61B, SF3B1, SLC2A8, SMARCA1, SMARCE1, SMO, SOS1, SREK1, SRPRB, SRSF6, SSRP1, STRIP1, SURF6, TFAP4, TMED5, TMEM11, TRIR, TXN2, UNC50, UPB1, USP47, XPO1, ZER1
